Source: Rummagene, which extracts columns of genes from supplementary tables. Genes are given as human symbols even where the study used another organism, and not in the table's order.

Genes (95): AR ARID3A ARNT ASCL2 ATF1 ATF3 BARHL1 BCL6 BHLHE40 BMAL1 CEBPA CREB1 E2F3 EBF1 EGR1 EGR2 ELF5 ERG ESRRA ETS1 FOXA2 FOXL2 FOXO3 GABPA GATA1 GATA3 GATA4 GFI1B GLI1 GLI2 HAND1 HES1 HES2 HMGA1 HOXA9 IRF1 JUN KLF1 KLF4 LEF1 MAF MAFA MAFB MAFF MAFG MAFK MEIS1 MITF MYB MYC MYOD1 NANOG NFATC1 NFE2L2 NFKB1 NFYA NKX2-1 NKX3-1 NR1H4 NR2E3 NR2F6 NR3C1 NR4A2 NR5A2 PAX2 PAX5 PLAGL1 PPARA PPARG PTF1A RFX1 RUNX1 RXRA SMAD4 SOX17 SOX2 SOX5 SP1 SPI1 SPZ1 SREBF1 STAT2 STAT3 STAT4 STAT5A STAT5B STAT6 TCF12 TCF3 VDR WT1 YY1 ZFX ZIC2 ZNF281
Column: FSB2-39-e70347-s014.xlsx-Agpat2-En1-Supplementary_Table_8_Prediction_of_transcription_factor_binding_sites_in_enhancer_regions

Genes (102): ARID3A ARNT ASCL2 ATF1 ATF3 BCL6 BHLHE40 CEBPA CREB1 CREB3L2 EBF1 EGR1 EGR2 ERG ESRRA ESRRB ESRRG ETS1 FOXA2 FOXO3 GABPA GATA1 GATA3 GATA4 GFI1B GLI1 GLI2 HES1 HES2 HIC1 HNF1A HNF4A HOXA13 HOXA5 HOXA9 HOXD3 IRF1 JUN KLF1 KLF4 LEF1 MAF MAFA MAFB MAFF MAFG MAFK MITF MLXIP MYB MYC MYCN MYF6 MYOD1 MYOG NANOG NFAT5 NFATC1 NFE2L2 NFKB1 NFYA NKX2-1 NKX3-2 NR1H2 NR1H3 NR1H4 NR2E3 NR2F6 NR3C1 NR4A2 NR5A2 PAX5 PDX1 PITX1 PLAGL1 PPARA PPARG PTF1A RUNX1 RXRA SMAD4 SOX10 SOX17 SOX2 SP1 SPI1 SREBF1 STAT2 STAT3 STAT4 STAT5A STAT6 TCF12 TCF21 TCF3 TCF7 VDR WT1 YY1 ZFX ZIC2 ZNF281
Column: FSB2-39-e70347-s014.xlsx-Dgat2-En4-Common_TFs_in_JASPAR_2024_and_AnimalTFDB

Genes (107): AR ARID3A ASCL2 ATF3 BARHL1 BCL6 BHLHE40 CEBPA CREB1 DMRT1 EBF1 EGR1 EGR2 EN1 ERG ESRRA ESRRB ESRRG ETS1 FOXA2 FOXF1 FOXJ2 FOXO1 FOXO3 GABPA GATA1 GATA3 GATA4 GFI1B GLI1 GLI2 HAND1 HES1 HES2 HIC1 HMGA1 HMX1 HMX3 HOXA11 HOXA13 HOXA5 HOXA9 IRF1 JUN KLF1 KLF4 LEF1 MAFG MEIS1 MITF MYB MYC MYF6 MYOD1 MYOG NANOG NFAT5 NFATC1 NFATC2 NFE2L2 NFKB1 NFYA NKX2-1 NKX3-1 NR1H2 NR1H3 NR2F6 NR3C1 NR4A2 NR5A1 NR5A2 NRF1 PAX2 PDX1 PLAGL1 PPARA PPARG PRDM4 PTF1A RARB RARG RUNX1 RXRA SMAD4 SOX10 SOX17 SOX2 SOX3 SOX5 SP1 SPI1 SREBF1 STAT2 STAT3 STAT4 STAT5A STAT5B STAT6 TCF12 TCF21 TCF3 TWIST2 VDR WT1 YY1 ZFX ZIC2
Column: FSB2-39-e70347-s014.xlsx-Pnpla2-En5-Common_TFs_in_JASPAR_2024_and_AnimalTFDB

Paper: PMC11774232
